Source: Rummagene, which extracts columns of genes from supplementary tables. Genes are given as human symbols even where the study used another organism, and not in the table's order.

Genes (8): CCL2 NUP210L VMO1 C4BPA TEX101 C2 CCL8 KY
Column: mmc3.xlsx-Table_S14-Unnamed_1

Paper: PMC12854859
